Paper: PMC8693665
Gene lists read by software from the paper's tables and supplementary files (Rummagene). Names were converted to human gene symbols, whatever the organism studied; row order is not kept.

Column: mmc2.xlsx-BLMchanged_F_specific-Gene_symbol
Caption: Next, we evaluated the transcriptomes of fibroblasts under each condition (**Table S1**)  Table S1. RNA-seq processed data of fibroblasts under DMSO and BLM treatment with or without epithelial cells, related to Figure 1
Genes (61): PGC, COLEC12, HTRA3, CDH6, LDLR, FILIP1L, RRAD, DERPC, TDO2, IFIT1, TGFBR1, NDRG1, SREBF2, CHAC1, CCN2, PRSS35, ASPN, COL15A1, C1orf198, PTGS1, CFD, TNFRSF21, IGFBP5, TAGLN, HAS2, SERPINA3, PAM, CNN1, CXCL12, C4A, FBLN5, PCOLCE, MGP, DDIT4, LMO7, CCL11, POSTN, APCDD1, SLITRK5, SFTPB, ITGA11, BMP4, APOE, CCL2, PRG4, INSIG1, C3, LBH, CABLES1, WNT2, HSPE1-MOB4, PTGFR, MYH11, PFKFB3, ENTPD1, PLPP3, RCAN1, GALNT5, ACTG2, KCNJ2, F2R

Column: mmc4.xlsx-BLM_up-Gene_symbol
Caption: performed to evaluate the accumulation of extracellular matrix, which is strong evidence of fibrosis (**Table S5**)  Table S5. Proteomic data of whole cultivation matrices including cells under DMSO, BLM, and BLM with SB525334 treatment, related to Figure 7
Genes (427): CTSA, RPL23, GFUS, ZMPSTE24, PGM2, TCOF1, VAV2, PXDNL, PHPT1, VWA1, BCAP31, LRPAP1, UBE4A, UROD, PLBD2, GBP1, WDR18, ATP6V1A, CDK2, FREM2, MYH11, WFDC2, PPP1R14B, DUT, RO60, GALNS, KRT10, SLC25A11, SEC61G, SLC16A1, CTHRC1, DPY30, CTSB, SNRPA, SMPDL3B, UBR5, DR1, F13A1, HSBP1, ICAM1, SNRPD1, IKBIP, CYRIB, NUP155, AGR2, EDC4, LMF2, DIABLO, CHST5, TUBG1, S100A4, HNRNPD, SPATS2L, FDPS, PABPC4, TCP1, DSP, RPL31, IDE, NXNL1, IGFBP3, FHL1, SNRPB2, POSTN, TWF2, TMT1A, RNASET2, CHGA, CAVIN1, QPRT, MAPK3, FUCA2, SNED1, WNK1, RAB1B, IMPA1, PFKP, NNT, LOX, HNRNPM, PCID2, TGFBI, SERPINE2, KRT13, TALDO1, MCM4, ACIN1, MUC1, ADAMTS1, ELN, NDUFS2, PAK4, USP5, SRR, CHMP4B, CAT, STOM, KIF26B, RAB23, BGN, HK1, SNRPF, MMS19, AGR3, PCCA, ENO2, HSD17B4, PPP1CB, NAGK, RPL12, CPSF2, COX4I1, EPPK1, GSR, UBN2, INPP5K, MINPP1, OSTC, CFI, EDIL3, ATP6V1H, NSDHL, NRBP1, MYBBP1A, MOXD1, SUMO1, APP, LRRFIP2, MRPS22, ANGPTL1, VASN, BMPER, POFUT2, LPP, CNPY2, AKR1C1, STARD10, ALDH9A1, PELP1, GID8, ENDOD1, VASP, CMPK1, ERH, MCU, MME, ARPC3, RCC1, FRYL, LGMN, CYP51A1, DES, RAB2A, H3-3A, DYNLT1, PIGS, MYOF, JUP, TIPRL, LOXL2, SLC39A7, RALGAPA1, MMUT, UBXN4, GBF1, GSTT2B, MEST, PDPR, PLCD1, GCN1, ACOT9, PPP2R2A, IGFBP5, INTS3, LMO7, NDUFV1, CLUH, GOLPH3L, GDI1, GPC3, KMT2D, SCGB3A2, PSMC3, CYB5R1, ANGPTL2, IGF2, DCAF7, P4HA2, SRSF11, ALDOA, GPRC5A, SDR39U1, NIT1, SUMF2, AQR, RPL34, NAPA, GNG5, KRT73, ATP5IF1, HSPB6, HIBCH, TUBA4A, DCTN2, SOD3, LAMA3, EPS8L2, LTBP1, CYB5R3, RAN, SCIN, PLOD2, COA3, BID, PPL, ATP5PB, BAX, ATOX1, NUBP2, SBDS, PRKRA, FAM162A, SPTBN1, UBR4, PPP4R1, KANK2, RPRD1B, GOLM1, COL4A6, CDK5RAP3, BPNT1, NT5C, HTRA1, FUCA1, DDT, THOC5, NCLN, RARRES2, TMEM14C, CHST12, OGN, HGH1, ATP5MJ, PRAF2, MCM5, TCEA3, PPP2CA, BAG2, COPG2, GLB1, ITM2B, CLSTN1, P4HA1, KRT19, COASY, KRTCAP2, THBS1, TKFC, SMCHD1, THOC2, WDR11, VAC14, AEBP1, GNAI2, CLEC11A, GYS1, ARL6IP1, SCOC, APOE, YWHAB, RAB11B, YES1, TMED2, FIS1, PSMB8, SPR, SCUBE3, ERG28, ESYT2, PRDX4, ALDOC, NDRG1, ETFA, ERO1A, NAP1L1, PDCD4, SCPEP1, GBE1, ATP6V1D, PSME1, GALK1, FAM3C, GSS, KHDRBS1, IGFBP2, SDCBP, KPNA3, SCCPDH, LAMB3, HSPA9, TOLLIP, UBL5, SERPINA1, TIGAR, LRRC17, NCBP1, LTBP3, NAGA, ACSS3, S100A16, BZW2, USP7, SLFN5, P3H4, GSTP1, NIBAN2, EMC1, AP1B1, LAMTOR3, AP3D1, TPM3, CP, KRT18, CHORDC1, COMMD9, DPYSL3, NUDT9, DMD, MRPS31, TMEM70, SYNJ2BP, LPCAT1, SUN2, MSH6, COPS5, HM13, PDIA5, PRCP, CSNK2B, LRPPRC, BTF3L4, ITPR2, DNM1L, CROCC, PRKAG1, ALKBH5, MRPL12, TSNAX, APOH, ATP6V1E1, PCOLCE, NDUFA5, NIPSNAP2, COPS4, POLR2D, DNAAF1, COL12A1, SRPK1, H6PD, PARK7, PFN2, SEC24A, ALCAM, EHD2, ARFGEF1, DDX46, MPI, ONECUT3, PCMT1, MAT2B, SMARCA4, PLXNB2, EFEMP1, CD59, TUBB3, PPT1, MRPS9, GAK, COL7A1, RSU1, TSPO, QSOX1, GLMN, DNAJA1, PSMD5, RRM2B, TMSB4X, SH3GLB2, PMPCA, UMPS, REEP5, NCKAP1, GRSF1, COL2A1, FSTL1, AKR1C2, PDE5A, RTN4, IRGQ, PXN, SLC25A6, PRPS2, TMEM205, MCM6, PDLIM1, ATP1B1, LARS1, RAD23A, SLC2A1, ZYX, EEA1, HNRNPLL, PALLD, HMGA1, PRPF4, TXNDC12, BCLAF1, IFI30, TIMP1, NT5C2, PXDN, NAXE, SLC2A3, PPME1, TIMP3, AHNAK, PPP5C
